Gene lists read by software from the paper's tables and supplementary files (Rummagene). Names were converted to human gene symbols, whatever the organism studied; row order is not kept.

Genes (14): EGFR, CASP3, VEGFA, MAPK1, MAPK8, SRC, IL6, JUN, MAPK3, STAT3, TP53, CXCL8, TNF, AKT1
Column: 12906_2024_Article_4527.nxml-Table_2-Symbol

Paper: PMC11162075
